Gene lists read by software from the paper's tables and supplementary files (Rummagene). Names were converted to human gene symbols, whatever the organism studied; row order is not kept.

Genes (337): ANLN, ITGA1, ETS1, POLA1, KIFC1, PACSIN2, DLK1, LAMB2, CDO1, INPP4B, BANF1, ATAD2, KIF11, TTF2, CYSTM1, ID3, THBS4, LIG1, MEOX2, TMPO, NEFM, LXN, CNTRL, CENPS, SLC2A3, MIF, FZD4, LSM2, COL4A2, DCN, CKS2, H1-3, ASPN, VRK1, MCUB, KCNJ8, VCAN, PSIP1, UBL4A, AURKA, BUB1, ADA, A2M, ARHGAP29, NCAPG, TOP2A, IGFBP3, CLEC3B, LSM4, TUBB4B, IGF2R, COL3A1, CCL2, KLF4, RANBP1, PLPP1, SERPINF1, DNMT1, TES, SLC12A2, MDFIC, PIMREG, FST, KIF23, EPAS1, SMG1, CMC2, ARPC3, CDK1, CST3, EIF3E, IGFBP7, INCENP, E2F8, ZFHX4, NFIX, COL14A1, MMP23B, S100A11, NIBAN1, TRDN, DEK, H1-2, VIM, CCDC18, GNAS, RACGAP1, KIF2C, NDC80, CKAP5, SIVA1, TAGLN, HSP90AB1, SMC3, COXFA4, LTBP4, FAT4, RGS5, CDKN2C, FBXO5, CCDC88A, CRABP2, CDKN1C, KLF6, ATP1B1, TPM2, RAMP2, MNS1, IFI6, TIMP2, IGFBP5, PRDX4, CHCHD10, KIF15, LUM, PLAU, PDLIM1, GAL, PRC1, LTBP3, SPC24, PDGFA, FILIP1, H1-1, PDGFRL, JPT1, H2AZ2, PDLIM3, IGFBP2, DTYMK, HSPB1, KIF18A, SMC1A, USP1, COL12A1, SFRP2, ADIRF, COL11A1, KIF27, PHIP, ANGPTL1, SEPTIN10, MEF2C, COL4A1, DIAPH2, FGF7, DDX39A, GNG2, TPR, S100A13, COL1A2, PTGS2, FBLN1, CDCA2, NHP2, COL1A1, CALD1, LMNB1, SPP1, MYO1B, CENPP, CUTA, NRGN, AVPR1A, CENPK, ACTG2, MFAP5, H2AC20, HMGB1, MPC1, CCND2, SFRP4, ECT2, ECRG4, NRM, GUCY1A1, DIAPH3, SYNE2, NUCB2, CEP55, ESCO2, CKAP2L, SMTN, CCNA2, CDC20, DPYSL3, NRP1, HMGB3, RAD21, RAN, RCAN2, CCNB2, ABCC9, PPP1R12A, CKS1B, NFKBIA, HK1, DAB2, DLGAP5, SMC2, KIF2A, CALM2, CRIP2, COL16A1, APOA1, TUBA1A, IGFBP6, COX8A, RPL36AL, KIF22, SWI5, LSM5, MCM7, TMSB10, H2AZ1, SPARCL1, BRCA1, TTK, C12orf75, PPIB, SRI, PFKP, PPP1R14A, SMC4, P4HA2, PDLIM4, MAP1B, NUCKS1, LIMCH1, PPIA, SLC25A4, CDCA3, FAP, H1-5, UBE2S, DEPDC1, THBS3, HMMR, FSTL1, COL5A2, CRABP1, P3H4, TPX2, TNFAIP6, PLPP3, TLN1, H2BC18, KIF4A, RASSF8, SGO1, FKBP11, ANK2, DLC1, CLSPN, YIF1A, BAZ1A, CKAP2, GALT, RAP2A, HSPH1, FGFR1, CIP2A, AURKB, TENT5A, CCDC34, MYL6, MYH9, COL21A1, CSRP2, RNASEH2B, NRK, H1-4, OGN, LBR, ACTA2, FAM114A1, SFPQ, NUPR1, GUCY1B1, FBN1, MYC, SYTL2, H1-0, GPX8, RFC3, ROCK1, NES, MND1, PTGDS, PHGDH, NUF2, YWHAB, CNPY2, G2E3, SPON2, POSTN, CLIC1, SHCBP1, IGFBP4, SLIT3, APOE, SEPTIN7, CBX5, S100A4, BUB3, UHRF1, RAI14, HP1BP3, NOVA1, LMNA, LOXL1, ACTN4, HMGN5, H2AC6, SVEP1, HNRNPA2B1, EDNRB, CENPW, STMN1, EIF4EBP1, DAAM1, PRDX1, PCBD1, AGTR1, GSN, TYMS, FABP4, KIF20B, EZH2, RRM1, CEP44, CDK2AP2, PLAC9, MDH1, NCAPD2, TINAGL1, SPC25
Column: mmc7.xlsx-Table_S6-Table_S6_Differentially_expressed_genes_identified_among_VSMC_progenitors_and_VSMC_clusters; mmc7.xlsx-Table_S6-Unnamed_6

Genes (381): TNXB, SMG1, NCAPG, DPYSL3, HP1BP3, THBS3, ANP32E, HMGB2, CEP44, ZFP91, NHP2, MUSTN1, PPP1R12A, FAM114A1, IGFBP2, LIG1, NOVA1, LTBP4, SLC25A4, RGS5, TINAGL1, SMC3, ANLN, CHCHD10, HNRNPA2B1, TUBA1A, H1-5, SFRP4, COL5A2, MPC1, PRDX4, BAZ1A, CRABP1, STMN1, MYO1B, AURKA, CENPP, PDGFRL, HSPB1, SMC2, SPAG5, TTK, LMNB1, ACTG2, TENT5A, PTGDS, LSM5, SERPINF1, RAN, NFKBIA, ITGA1, INPP4B, ECRG4, TES, TPR, DAB2, FBLN1, MEF2C, COXFA4, BUB1, PFKP, MIF, SGO1, NUCB2, DLC1, FKBP2, RAMP2, COL12A1, G2E3, CALD1, H2BC4, HK1, CENPK, CCNA2, H1-1, CLIC1, KIF11, PIMREG, CRABP2, IL11RA, LIMCH1, TUBB4B, FABP5, FTL, KIF22, UBL4A, PLPP1, RPA3, CDCA2, DEK, TMSB10, GAL, CKS1B, CCDC18, RNASEH2C, NES, CSRP2, FBXO5, ESCO2, IFITM2, SEPTIN7, EDNRB, LMNA, PTMA, TAGLN, A2M, CCDC34, NEFM, H1-0, TRIM59, H2AC4, COL4A2, RACGAP1, SLC12A2, GSN, NDC80, FAT4, DLGAP5, NFIX, KIF15, HSP90AB1, COL11A1, LSM2, CES1, TRDN, ID3, CMC2, BUB3, MMP23B, CUTA, GSTP1, KLF4, PLP2, JPT1, KCNJ8, KIF18A, DCN, CDKN1C, CDO1, PTMS, CDCA3, TIMP2, FZD4, RASSF8, GUCY1B1, KLF6, IGFBP3, LOXL1, S100A13, HMGB1, PDLIM1, HMMR, THBS4, HMGN5, APOE, OGN, IGF2R, GPX8, EIF4EBP1, APOA1, MYL6, ASPN, CLSPN, H2AC20, PDLIM4, CENPW, ADIRF, H1-3, DIAPH3, COX4I2, TNFAIP6, PSIP1, DNMT1, NRM, MYH9, ACTN4, LAMB2, E2F8, PPIB, PCBD1, PLPP3, MEOX2, COL4A1, SIVA1, CCDC88A, HMGN2, P3H4, MYC, RAP2A, CKS2, PPP1R14A, CKAP5, CNTRL, AURKB, FSTL1, TACC3, EPAS1, FKBP11, P4HA2, MDH1, NUSAP1, SPARCL1, IGFBP5, GNAS, ECT2, TLN1, EZR, CALM2, MCUB, RFC3, NCAPD2, SMC1A, UBE2S, CRIP1, KIF2C, PRC1, RANBP1, KIF2A, DDX39A, CKAP2, CYSTM1, PTTG2, SYNE2, RNASEH2B, COL16A1, SFRP2, TUBA4B, ADA, FGF7, LSM4, TTF2, TOP2A, CCNB2, RAD21, RCAN2, PHGDH, CCNB1, MDFIC, RAI14, SPON2, SPC25, H1-2, PDGFA, POSTN, CDK1, SMTN, CCND2, IFI6, SLC2A3, C12orf75, FABP4, CDC20, SEPTIN10, IGFBP7, ANK2, COL21A1, DLK1, ETS1, VIM, FST, ABCC9, CCL2, SELENOS, GNG2, PHIP, SYTL2, VCAN, FGFR1, H2BC6, EZH2, PLAC9, KIF23, NASP, RBBP8, ANGPTL1, MND1, DUT, COL1A1, SIK1, LXN, SRI, NRK, ATAD2, CKAP2L, KIF27, H2AZ1, SEPTIN4, COX8A, ARHGAP29, UHRF1, PTGS2, FILIP1, ARPC3, CLEC3B, SVEP1, PCLAF, HINT1, H2AC6, RRM1, PPIA, COL14A1, NUCKS1, H1-4, CRIP2, FAP, CIP2A, POLA1, S100A11, KIFC1, CBX5, LUM, SHCBP1, YIF1A, BUB1B, CST3, PACSIN2, AVPR1A, SPC24, H2AZ2, CDK2AP2, SEC61G, COL1A2, CDKN2C, SLIT3, PLAU, ATP1B1, TPM2, LTBP3, IGFBP4, BIRC5, HSPH1, TMPO, DTYMK, AGTR1, PDLIM3, BANF1, EIF3E, CEP55, SWI5, PALM2AKAP2, MCM7, YWHAB, H2BC18, PFN1, FBN1, KIF20B, ZFHX4, MNS1, NUF2, SFPQ, NIBAN1, LBR, TYMS, TPX2, IGFBP6, MFAP5, ACTA2, GUCY1A1, MYL12A, CENPS, DIAPH2, DAAM1, MAP1B, DEPDC1, BRCA1, KIF4A, TPM1, RPL36AL, COL3A1, CNPY2, ROCK1, SPP1, PRDX1, NRGN, NRP1, S100A4, INCENP, SMC4, VRK1, NUPR1, USP1
Column: mmc7.xlsx-Table_S6-Unnamed_8

Genes (544): ADGRL2, ATP5PF, FSTL1, FILIP1, ATP5PD, PMP22, NOVA1, SIVA1, PRIM2, ITIH5, TENT5A, ATP5MC2, UBC, POLD3, ID4, CENPK, ATP5F1C, DAAM1, WDHD1, RRBP1, RAMP2, CAV1, CHCHD5, HSP90AB1, CLSPN, SEPTIN7, RASSF8, LTBP4, PLPP3, NDUFS6, SOX4, PRIM1, RANBP1, CHCHD10, SQLE, NDUFA6, NDUFS7, COX6B1, PDE5A, BRCA1, RBL1, SVBP, GPAA1, APOE, DKK2, SLC25A4, UHRF1, NDUFV1, DCHS1, P3H4, RPL37, MGST1, DNMT1, FBLN1, IGFBP2, COL18A1, FASN, ABI3BP, CALD1, TOPBP1, ACAT1, NCAPG, CNIH4, SMOC2, PPP1R14A, THSD1, FAP, MYLK, PPP2R2B, NDUFA8, HSPH1, CDK2, CCDC34, BARD1, TGFBR3, SOX9, SYNE2, HSPA1A, REM1, CCDC167, ADAMTS2, IQGAP2, ALDH1A1, SLC2A3, LTBP3, TAGLN, CDKN1C, KLF13, EMP3, HSD17B10, TIMP1, RPS18, FAM114A1, ACSL1, ZEB1, DNAJB1, PFKP, GLYAT, DYNLT1, SULF1, UQCR10, SMC6, SFRP4, LOXL1, CLDN1, MYL6, NENF, MSH6, FKBP11, SMC3, POSTN, CFAP36, SPON2, PAM, APBB1IP, RARRES2, VCAN, FCGRT, LRRFIP2, ITGA6, PTGDS, ATP5IF1, LSM2, ARPC1B, SMC4, DEK, NUCB2, SCD, DPP4, JMJD1C, MIF, CNTNAP1, TTC36, LUM, SMC2, ZNF462, ATF3, ETFA, TLN2, SCT, MGST3, FBN1, NDUFB7, GUCY1B1, TYMS, ETFB, FABP4, GAPDH, CRABP1, IGFBP5, ZFHX4, SPARC, SPATS2L, FAT4, PCSK1N, LIMCH1, B2M, HELLS, MEOX2, TCF4, FST, POLD1, GHR, MPP1, SNTB2, ELOVL6, LGALS3, TECR, SSBP4, UACA, ARHGAP6, DAB2, H2AZ1, MRPS26, IFI6, UBB, COL4A2, COL6A6, RAI14, CCND2, ARHGAP10, THBS4, RRM1, DDAH2, ISYNA1, PPARG, FEZ1, NUF2, BAZ1B, DBI, SERPINE2, PRRX1, LSM4, ADIRF, RPL36, LOX, NDUFA2, ECM2, COL4A1, ATP5ME, ANXA1, SVEP1, CENPP, GNAS, HACD2, REEP3, S100A4, RIF1, DGAT2, COX5A, MDFIC, KIF5B, COL5A3, SMC1A, PROS1, AKAP12, FKBP7, RFC3, NDUFAB1, PLPP1, JARID2, DLC1, MSH2, IGF2R, PHF5A, PHGDH, CD63, RBP1, SEC62, COL5A2, COXFA4, SEPTIN11, TIMELESS, PDLIM3, RFC4, ASPN, SSC5D, SMDT1, PTGS1, FBN2, CENPS, NDUFB9, ATP5F1A, PCSK5, LVRN, SUB1, CYB5A, PCOLCE, CD36, ECRG4, COL24A1, CSTB, TMSB10, GOLIM4, ABHD11, LPL, R3HDM1, CENPH, MACF1, PCNA, ADIPOQ, CKS1B, GLIPR2, GPAM, KLF6, ITPR2, IDI1, DPT, TGFB2, NRP1, COX4I1, DCN, ARL4A, IFT27, MT-ND2, MDH2, CYC1, PRDX4, IGFBP4, MT-ND4, ZYX, DLK1, TMEM120A, CHEK1, ACTG2, ANGPTL1, RABAC1, NUPR1, NRK, CAPN6, MT-ND3, GOLGB1, ACSF2, CKAP4, PSIP1, TRIP13, DSEL, TALDO1, PLAC9, PTN, LMNB1, IGF2, ANKRD12, S100A13, CRABP2, PLD3, ATP5F1D, NFIX, COL1A1, HSPA8, RPL22, CLTB, FGF7, CDH11, SPC24, NIBAN1, GSN, SYNE1, TSPAN5, EXT1, TMEM47, TWIST1, COL1A2, PNPLA2, EGR1, SMTN, ITM2B, COL3A1, MGP, SPTAN1, EZH2, IGFBP7, SLIT3, ID3, ACACA, NES, SMARCA1, ATP2B1, FILIP1L, EBF2, PPP1R15A, GCAT, ADD3, ATP5PO, MCM7, S100A11, ABRACL, UQCRFS1, COL11A1, LAMB2, LAMB1, CENPW, CCL2, MCM4, RGCC, SVIL, THBS3, KLF4, TCF7L2, TKT, NDUFS8, CA4, KLF2, NDUFA12, LIMA1, MCM5, SPARCL1, MT-ND6, MICOS10, CAV2, YWHAB, APOD, SRGAP1, MANF, HMGB1, SUZ12, SRPX2, BAMBI, SULF2, SFRP2, PDGFRL, CCND1, CPE, COX8A, DIAPH3, IGFBP3, CHAF1A, CIDEA, NRM, GNG2, CSRP2, HSPE1, GSTM3, LRP1, LYPD1, NEFM, MCM6, MAP1B, CST3, ITGB1, PPIB, TPPP3, RSRC1, PPP1R12A, MARCKS, NR2F2, COL16A1, ACVR1C, PAFAH1B3, TOP2A, TNNC1, FTH1, ACAA2, FGFR1, DNAJC9, ATAD2, ADAMTS1, ADAM12, PLBD1, CIB2, MPDZ, PIEZO2, BBLN, ATP1B1, SNRPD3, PSMA7, JUN, MT1A, RPL36A, ANK2, HSPB1, MT-ND5, DBN1, ALDOA, SUPT16H, ARHGAP29, HIVEP2, TMPO, TST, MYH9, IL27RA, SOD1, GADD45G, PDLIM7, COL21A1, ACER3, CKS2, TMEM132C, MYC, PTGS2, VCAM1, IGFBP6, WNT2, IDH1, ACTA2, SELENOM, RHOB, EFEMP2, GRIN2B, SEMA3C, HPF1, SPTBN1, SH3BGRL3, MZT2B, PRDX6, METRNL, MFAP5, MPC1, THBS1, SERPINF1, TPM4, S100A5, PRKAR2B, NEXN, ZEB2, MEST, TPM2, TIMP2, FXYD1, HSPA5, NDUFV2, FN1, ITGA7, UQCRQ, CLEC3B, S100A10, CDC42EP5, CMC2, DTYMK, MYO1B, ATP5MC3, HSD17B4, COL6A3, FOS, ID1, SRSF7, COL14A1, ACO1, PTPRD, PRDX2, RYBP, MPC2, PCBD1, FZD2, RBP4, HEBP1, RBPJ, FABP3, RBBP6, COL12A1, JAG1, COPZ2, TIPARP, NICOL1, CDKN1A, PAWR, PLTP, FNBP1L, MAOA, KIF2A, PTPN13, SGCE, MCM3, LGALS1, SCG3, OSTC, IFNGR2, RALGPS2, VRK1, KIF20B, P4HA2, FLNA, LSM5, EDNRA, COL5A1, HS3ST6, GNG11, MND1, LIG1, HK1, NDUFA13, OGN, USP1, CLDN4
Column: mmc8.xlsx-Table_S7-Table_S7_Differentially_expressed_genes_identified_among_adipogenic_progenitors_and_committed_adipocytes; mmc8.xlsx-Table_S7-Unnamed_6

Genes (604): UQCR11, BSG, CMC2, CCL2, GLIPR2, PLPP1, NNAT, TPM2, NCAPG, HSPA8, ETFA, IDI1, SYNE2, S100A10, LIMCH1, TRIP13, FST, MGST1, RBP4, HSPB1, PTMS, SMC3, DLK1, CALD1, VCAM1, SCG3, IFI6, GSTM3, SMOC2, BACC1, AQP7B, PPARG, GHR, DPT, LUM, SOX9, PTMA, HK1, SMARCA1, GRIN2B, SCD, TAGLN, FOS, IL27RA, APOE, CCND2, SUB1, DCN, MAOA, PHGDH, PDLIM7, CRABP1, NDUFB1, COXFA4, NRP1, COL1A1, MSH2, RSRC1, CFAP36, COL5A2, DAAM1, FZD2, MCM7, FSTL1, ARHGAP6, ABRACL, MZT2B, ARHGAP29, SULF1, SIVA1, PTTG2, TNNC1, ITM2B, HMGB2, LGALS1, PHF5A, CNIH4, RBL1, TOP2A, HSPA1A, PFN1, JAG1, SVBP, DNAJB1, EZH2, IGFBP6, MCM3, TIMELESS, JARID2, RPA3, HSPA5, FBN1, TECR, THBS4, PLAAT3, RPL36, LRP1, WNT2, PPP1R14A, PRDX4, FILIP1, UBC, GUCY1B1, PCSK5, HACD2, PAM, PLD3, THBS1, RAD50, DBN1, GADD45G, CNTNAP1, RGCC, PCBD1, PRIM1, BARD1, RRM1, FKBP7, IDH1, TST, CPE, THBS3, DDT, GPAM, LTBP4, COX8A, CHCHD5, MCM6, DLC1, NRK, COL12A1, SDHB, MT1A, OSTC, RAMP2, NEFM, SH3BGRL3, CKAP4, RPS18, SOD1, LSM4, RAI14, OGN, FAP, HSD17B4, LPL, NASP, ZNF462, NDUFA13, COL3A1, BAMBI, APBB1IP, PLAC9, PCOLCE, ADAM12, ANXA1, SOX4, IFNGR2, FEZ1, TPPP3, POSTN, RASSF8, ARPC1B, DAB2, MT-ND6, ITGB1, AKAP12, H2AZ1, FLNA, ELOVL6, COX6A1, PLPP3, COL5A1, CLSPN, NDUFV2, EFEMP2, ADIPOQ, ACAA2, TYMS, ANK2, CDC42EP5, LAMB1, ADAMTS2, JUN, SNRPD3, KLF13, PPP1R12A, SQLE, ARL4A, PRDX2, ACER3, NDUFS7, FGFR1, SGCE, MPP1, EGR1, P3H4, ASPN, RALGPS2, LSM2, NDUFA8, TPM4, MYO1B, PTPRD, SERPINE2, RBBP6, CLU, UQCRB, SULF2, ACVR1C, NDUFS6, LVRN, NOVA1, MARCKS, ABHD11, ATAD2, ACSL1, RPL37, GNG11, COL16A1, MDH2, B2M, EMP3, MYL12A, DGAT2, CES1, ACTA2, CENPK, IGFBP3, REEP3, MEST, ATF3, LOXL1, TSPAN5, ID4, MYLK, IFITM2, SMC2, KIF5B, KIF20B, RFC4, PSIP1, TOPBP1, NUF2, FAT4, FKBP11, FXYD1, CLDN1, TGFBR3, APOD, MDK, RPS28, CSTB, DBI, FBLN1, RHOB, MT-CO2, IGFBP7, TCF4, MT-ND4, GOLGB1, MYL6, ATP5PF, TNXB, NR2F2, TIMP2, LTBP3, MIF, ALDOA, SERF1B, MGST3, ADAMTS1, SPATS2L, THSD1, CCDC34, MCM4, COX5B, HELLS, ID3, CST3, S100A4, MYH9, TRIM2, PIEZO2, PRIM2, PTGS1, ATP5MC2, ANKRD12, GOLIM4, CENPH, FABP3, PTGDS, FILIP1L, REM1, FCGRT, MAP1B, FABP4, IGFBP5, TTC36, RPL22, PPIB, SPARC, NDUFA12, NDUFA6, CCDC167, BAZ1B, NDUFS8, CLEC3B, MT-ND5, GSN, SVIL, ADIRF, GPAA1, HPF1, SRSF7, GNAS, CAV2, CIDEA, ID1, SEPTIN7, RBP1, ATP5MGL, NDUFAB1, HBA2, NEXN, ISYNA1, ATP2B1, HS3ST6, PAFAH1B3, NDUFA2, LGALS3, SMTN, POLD3, ACO1, ITPR2, TMEM47, UQCRQ, PLBD1, RPLP2, EDNRA, ATP5IF1, CDKN1C, PRKAR2B, CHEK1, CAV1, NDUFB9, COL5A3, HMGB1, SUZ12, UBB, DDAH2, SEC62, PTPMT1, CKS1B, USP1, PAWR, NFIX, PSMA7, CENPS, MRPS26, ZEB2, CRABP2, TWIST1, LYPD1, ACAT1, DYNLT1, PPP2R2B, COX7B, KLF2, ZFHX4, CCN3, FN1, RABAC1, NICOL1, ACTG2, P4HA2, SMC4, RRBP1, SPON2, RARRES2, TMSB10, CYC1, HIVEP2, FABP5, S100A5, BBLN, MACF1, EBF2, LDHB, RIF1, CD36, PROS1, CENPP, TMPO, JMJD1C, CISD3, RBPJ, TMEM132C, MT-ND2, HSP90AB1, ARHGAP10, TCF7L2, PPP1R15A, CRIP1, GSTP1, PTPN13, UQCR10, COL11A1, ATP5PO, DNMT1, ITGA7, CKS2, SPARCL1, SEMA3C, DTYMK, MPC1, ADIPOR2, KLF6, BRCA1, DNAJC9, ADGRL2, NDUFB7, MFAP5, SMC6, ATP5PD, ACACA, GCAT, EXT1, RANBP1, CIB2, FAM114A1, PDLIM3, DUT, VRK1, SCT, GAPDH, ADD3, ZYX, SMC1A, HSPH1, NENF, CAPN6, PCNA, IQGAP2, PDE5A, ATP5F1A, CLTB, NDUFV1, ECM2, COL4A2, PEG3, NIBAN1, IGFBP4, ITGA6, TIPARP, LIMA1, COL6A6, LMNB1, KIF2A, PFKP, SPTAN1, NUPR1, DIAPH3, LOX, PTN, CYP2D6, VCAN, COPZ2, MEOX2, IFT27, SSBP4, LAMB2, YWHAB, CHCHD10, CD63, DCHS1, ZEB1, NRM, WDHD1, R3HDM1, CDK2, PNPLA2, COL24A1, NES, LRRFIP2, CHAF1A, HSD17B10, SLC2A3, COX7C, HSPE1, CA4, SLC25A4, FTL, RYBP, ATP5F1D, CCND1, CYB5A, COX6B1, MPDZ, COL1A2, COX5A, POLD1, TALDO1, SFRP4, TKT, KLF4, ETFB, UACA, PLTP, MSH6, TENT5A, MT-CO1, SYNE1, IGF2R, UQCRFS1, ITIH5, TIMP1, LSM5, PTGS2, ATP5PB, SRGAP1, COL14A1, MANF, CDKN1A, PDGFRL, ATP5F1C, NREP, METRNL, DYNLL1, IGF2, COX4I1, COL21A1, RNASEH2C, MND1, HSPD1, RFC3, MICOS10, PRDX6, LIG1, ALDH1A1, ABI3BP, GNG2, COL6A1, SNTB2, DEK, PCSK1N, SFRP2, TACC3, TLN2, TMEM120A, NUCB2, MCM5, ATP1B1, IGFBP2, CDH11, PCLAF, SRPX2, FASN, MGP, SEPTIN11, DSEL, MPC2, UHRF1, TPM1, SPC24, SELENOM, ACSF2, SERPINF1, ATP5F1E, CENPW, BASP1, PRRX1, SMDT1, FGF7, CALM2, MYC, SUPT16H, CLDN4, FNBP1L, FTH1, ATP5MC3, DKK2, SVEP1, ATP5ME, SLIT3, CSRP2, MDFIC, MT-ND3, ANGPTL1, TGFB2, PMP22, SPTBN1, S100A11, COL6A3, FBN2, GLYAT, SSC5D, S100A13, HEBP1, COL18A1, ECRG4, DPP4, ATP5MK, COL4A1
Column: mmc8.xlsx-Table_S7-Unnamed_8

Genes (37): SEMA3D, COL1A1, PTPRM, ANGPTL1, WNT2, COL6A1, COL6A6, CD46, THBS4, THBS2, EDN3, LAMB2, COL2A1, COL4A1, ADIPOQ, COL1A2, AGT, CADM1, LAMB1, COL6A2, MDK, LAMA5, DSC2, CDH15, LAMC1, VEGFA, CADM3, TNC, PECAM1, SPP1, MPZ, COL4A2, COL6A3, PTN, THBS3, THBS1, LAMA2
Column: mmc9.xlsx-Table_S8-Unnamed_9

Genes (16): EDNRA, JAG1, AGTR1, KDR, CDH15, PTPRM, DSG2, MPZ, PTPRZ1, CADM3, CADM1, ADIPOR2, CD36, DSG1, EDNRB, PECAM1
Column: mmc9.xlsx-Table_S8-Unnamed_10

Genes (268): CST3, UBE2S, SFRP1, HNRNPAB, ECT2, H2BC18, LMNB1, FKBP11, KIF18A, CLSPN, CMC2, IGF2, TOB2, H1-2, SCT, CENPS, COL12A1, KIF11, ISYNA1, MAP1B, AURKA, PTPRD, USP1, BMP7, DLGAP5, PREX2, HMGB3, TOP2A, H2AZ1, HDGFL2, RFC4, SNCG, SRSF7, NRM, IGFBP5, GFRA1, H1-5, POSTN, OGN, IGFBP3, HP1BP3, TUBB4B, DTYMK, PPIA, TYMS, CKAP2L, MARCKS, CENPK, DLC1, CCL2, MCUB, CDC20, PHGDH, SELENOW, IFI6, H2AC6, RFC3, CAPN6, PDLIM3, FSTL1, ARHGAP28, COL1A1, SPON1, DNMT1, DIAPH3, PIMREG, CKAP2, CRYBG3, CHEK1, AURKB, LUM, RARRES2, TUBA1A, NIBAN1, CEP70, CCNB2, ABI3BP, DEPDC1, LBR, HNRNPA2B1, CENPP, CDH6, MCM7, CADM1, H1-3, FBN1, CKS1B, UBL4A, CCDC80, EIF1B, SERPINF1, SGO1, JPT1, SOX2, SYNE2, H1-0, MCM6, COL1A2, TPM4, RUNX2, SMG1, LGALS1, CCDC34, RANBP1, NDC80, HMMR, NCAPG, IL6, CCND2, MT-ATP6, MGST3, APBB1IP, RALGPS2, APOD, ECRG4, NUF2, PSIP1, CDK2, SPARCL1, NFKBIA, H2AZ2, HSP90B1, COL14A1, ID3, GOLIM4, POLD1, MND1, HSPA1A, TPX2, SMC3, HSPB1, CDK1, PAPPA2, CKS2, MYC, KIF15, H3-3A, S100A11, KIF22, SIPA1L1, PCOLCE, BUB1, MSH6, KIF20B, CDCA2, SVEP1, DCN, FBLN1, MT-ND3, ADAMTS18, FAP, LIFR, SRPX2, NFKBIZ, MT-ND4, HSPE1, ANKRD50, LIMA1, PTCH1, DAAM1, OTOR, H1-1, ANLN, KIF23, VCAN, VRK1, COL5A1, BUB3, SNTB2, DEPP1, FN1, ROBO2, DLK1, DEK, LAMA2, DPEP1, NCAPD2, BMP3, PCSK1N, DNAJB1, TRPS1, GNG11, SFPQ, CXCR4, SPC24, BTG1, FILIP1L, SPDL1, EDNRA, MIF, TTK, MT-ND2, DNAJC9, CCND1, CEBPD, HELLS, LIG1, ID1, THBS4, DBF4, DPT, CDKN2C, RAD21, CALM2, MCM5, DAB2, INHBA, CRABP1, MCM3, VIM, TMSB10, CNTRL, PARPBP, LRRTM2, CDCA3, SLC2A3, CENPW, NRP1, CXCL14, KIF2C, SMC1A, KIFC1, AKAP12, ASPN, BUD23, KPNA2, FILIP1, MFAP5, LSM4, COL5A2, MT-ND5, COL13A1, PLPP3, MYH10, PTGS2, H1-4, SMC2, UHRF1, HMGB1, LUZP2, PTN, CKAP5, NKD1, KLF2, SIVA1, TMPO, ATAD2, KIF4A, CCNA2, MCM4, LVRN, FBXO5, JAG1, ADD3, SLIT3, GLIPR2, PRC1, TIPARP, NUCKS1, IGFBP4, ZYX, COL3A1, SMARCA2, LMNA, NES, SMC4, H2AC20, TNC
Column: mmc10.xlsx-Table_S9-Table_S9_Differentially_expressed_genes_identified_among_osteogenic_progenitors_preosteoblasts_and_osteoblasts; mmc10.xlsx-Table_S9-Unnamed_6

Genes (296): RALGPS2, ECRG4, LMNA, ATAD2, TMPO, RANBP1, CDK2, HMMR, TYMS, DTYMK, ADD3, PTCH1, MND1, PIMREG, CENPK, SMC1A, PHGDH, BMP7, ADAMTS18, TNC, KIFC1, BTG1, NUCKS1, PTN, CXCR4, TTK, LGALS1, MCM6, DLC1, NFKBIA, NFKBIZ, TPX2, LIMA1, BMP3, CDK1, TOP2A, PARPBP, IFI6, GLIPR2, NRP1, MARCKS, FKBP11, MT-CYB, TMSB10, HMGB1, INHBA, OTOR, CXCL14, COL12A1, THBS4, CCNB1, ZYX, SLC2A3, POSTN, LBR, KIF11, H1-3, EDNRA, BUD23, SRSF7, IGF2, IGFBP5, H1-0, H1-1, LIFR, ECT2, CDCA2, CCL2, VIM, NASP, UBL4A, ROBO2, CEP70, NUF2, CKS2, CKAP2L, CADM1, DPT, OGN, MCM3, TUBA4B, ISYNA1, HNRNPAB, IGFBP3, CKAP5, UHRF1, HSPA1A, COL14A1, KIF22, SELENOW, KIF2C, SMC2, CD55, PTMS, PREX2, SMG1, AKAP12, PTMA, AURKB, KIF15, LUM, NCAPD2, KIF4A, MAP1B, LMNB1, MT-CO2, CAPN6, SMC3, H1-4, ID3, HSPB1, SPC24, COL1A1, ANLN, MT-ND5, COL3A1, APBB1IP, NIBAN1, CRYBG3, TIPARP, PAPPA2, ABI3BP, CKAP2, BUB3, DYNLL1, NKD1, FBXO5, CKS1B, SERPINF1, GNG11, SFRP1, CRIP1, H3-3A, KIF20B, VRK1, SNCG, ASPN, SPON1, KPNA2, LSM4, LIG1, CCDC80, PTGS2, ANKRD50, FILIP1, AURKA, DEPDC1, RUNX2, MGST3, MFAP5, B2M, CST3, PCSK1N, JPT1, PDLIM3, NES, H2AC4, SPARCL1, DNAJC9, MT-ND2, NUSAP1, MT-ND3, TUBA1A, GFRA1, TACC3, TRPS1, SPDL1, KLF2, LRRTM2, RNASEH2C, DUT, CCNB2, IFITM2, VCAN, RARRES2, CCND1, DNAJB1, DLGAP5, TNXB, FILIP1L, RAD21, LAMA2, IL6, FBLN1, SLIT3, MSH6, DCN, MIF, LVRN, PTPRD, FBN1, NCAPG, H2BC4, DIAPH3, SOX2, DAAM1, DPEP1, ARHGAP28, TRIM59, PRC1, H2AC6, FN1, SYNE2, SIVA1, CLSPN, PCOLCE, HDGFL2, HMGB2, CRABP1, MT-ATP6, HSP90B1, DEPP1, HNRNPA2B1, KIF18A, PTTG2, APOD, CENPP, PLPP3, FAP, TOB2, CDCA3, H1-2, MCM5, SNTB2, CHEK1, MT-ND4, HSPE1, S100A11, HP1BP3, SRPX2, CDKN2C, TPM4, SCT, MYH10, CENPW, CENPS, SIPA1L1, BUB1B, COL5A1, PPIA, DEK, IGFBP4, COL5A2, SVEP1, HELLS, NRM, H2AZ2, KIF23, MCUB, FSTL1, COL13A1, HSPD1, EIF1B, MCM4, CEBPD, ID1, RFC4, SPAG5, BIRC5, H2AC20, MCM7, LUZP2, SFPQ, DLK1, SMARCA2, CDH6, SMC4, GOLIM4, COL1A2, H2AZ1, CMC2, NDC80, HMGN2, RPA3, PCLAF, CCNA2, POLD1, USP1, H1-5, DBF4, TUBB4B, JAG1, CALM2, RFC3, CCDC34, CNTRL, DNMT1, CCND2, DAB2, CDC20, H2BC18, BUB1, SGO1, MYC, PSIP1, UBE2S
Column: mmc10.xlsx-Table_S9-Unnamed_8

Paper: PMC12475866 (part 3 of 6)
